Paper: PMC10662437
Gene lists read by software from the paper's tables and supplementary files (Rummagene). Names were converted to human gene symbols, whatever the organism studied; row order is not kept.

Column: 42003_2023_5548_MOESM3_ESM.csv--Gene
Caption: between three female IPD patients and three age-gender matched control NESC lines (Supplementary Fig. **1**)  Supplementary data 1
Genes (487): AARD, AARSD1, ABCA3, ABCA7, ABCC2, ABCC8, ABHD12B, ACOT9, ADAM15, ADAMTS5, AGAP2, AGAP4, AGAP6, AGAP9, AGER, AGTR1, AHR, AK2, AKAP17A, AKR1C2, ALCAM, ALOX12, ANK2, ANKRD13B, ANKRD61, ANO8, APC, APLNR, AQP1, ARFGAP1, ARMC12, ART3, ASPSCR1, ASS1, ATP6V1A, B3GNT7, BAG2, BCAN, BCLAF3, BEND4, BHLHE22, BNC2, BRAT1, BTN3A3, C11orf96, C17orf67, C6orf141, CA12, CABYR, CACNA1E, CACNG6, CAMK2A, CARNS1, CC2D1A, CCDC160, CCDC200, CCDC40, CCDC57, CD247, CDCA3, CDK10, CDK5RAP3, CELSR3, CER1, CERKL, CGNL1, CHD5, CHRM3, CHRNA3, CHRNB4, CHST6, CHTF18, CIAO3, CKLF, CLDN1, CLIC4, CNKSR2, CNTNAP2, CNTROB, COL11A1, COL14A1, COL2A1, COL8A1, COPS2, CPEB1, CPEB4, CPT1C, CRISPLD2, CRLF1, CSRP1, CTSC, CTXN3, CYBA, CYBC1, CYP2J2, CYP4V2, CYRIA, DAZAP1, DBF4B, DBNDD2, DBX1, DDX11, DDX51, DECR1, DECR2, DGKA, DGKE, DHPS, DLEU7, DNAH17, DNM1, DOT1L, DPH1, DUS1L, DYSF, EDNRA, EGFL8, EGLN2, EIF1AX, EIF3C, EIF3CL, EIF4A1, ELAVL2, ELK4, ELMOD3, EMILIN2, EML3, ENKUR, ENOX2, EPCIP, ERAP2, ERBB3, ERC1, EXO5, EXPH5, F2RL2, FAM111B, FAM181B, FAM193B, FASTK, FBN1, FBRSL1, FBXL6, FBXO15, FBXO43, FGF13, FKBP11, FOXC1, FOXN4, FOXO1, FPGT, FRMD5, FRY, FZD4, GABRA5, GABRG2, GAD2, GALNT18, GALNT3, GAP43, GDI2, GFOD1, GGT7, GLMP, GLRA2, GNAI3, GNAO1, GPR12, GPRASP1, GRIA4, GRID1, GRIK2, GRIP2, GSDMB, GTF2E1, GUCY1A2, H4C8, HCN2, HCN3, HDAC7, HEXD, HFE, HHIP, HIVEP3, HLA-A, HLX, HMCN1, HOOK2, HPRT1, HRH3, HSD17B12, HSDL2, HTATSF1, HTR3A, IFI16, IL1RAP, ILDR2, INCA1, IRX2, ISL1, ITGA4, ITPR3, JUP, KAT2A, KCNAB3, KCNIP3, KCNQ4, KIAA0825, KIF26B, KLF4, KLHL13, KLHL17, KPNA3, LAMA2, LAT, LAT2, LDHA, LGALS3BP, LHFPL2, LIMS2, LOX, LPAR2, LRAT, LRCOL1, LRP4, LRRC45, LY6G5C, MAFG, MAN2C1, MAP6, MAPK11, MAPK13, MASP1, MDM4, MERTK, MEST, METRNL, METTL26, MGAT5B, MID1, MINK1, MMP17, MNX1, MOSPD1, MOV10, MPPED1, MRPL38, MSN, MT2A, MXD3, MYCL, MYO19, MYO1E, MZF1, NDUFAF8, NEGR1, NEK10, NEK7, NFATC2, NFATC4, NKX6-2, NME4, NMRK1, NMU, NPAS3, NPDC1, NPIPA1, NPIPA7, NPIPB11, NPIPB3, NPIPB4, NPIPB5, NR4A2, NSMF, NSUN7, NT5C, NTM, NUDT19, NUFIP2, OAT, OCRL, OGFOD3, OLFML2B, OPCML, OPRK1, OR2H2, OSBPL8, P2RX6, P3H2, PAGR1, PAK2, PALLD, PCDH11X, PCDH19, PCDH20, PCDHB15, PCDHGA11, PCDHGC3, PCSK4, PDGFA, PDIK1L, PFKP, PGP, PHF19, PHF6, PIEZO2, PIF1, PIK3R1, PILRB, PITPNM3, PJA1, PJA2, PLA2G4B, PLAAT3, PLAU, PLAUR, PLCB1, PLD6, PLIN2, PLOD3, PLXDC1, PLXNB3, PMP22, PNKP, POLA1, POU6F2, PPIL4, PPP2R3B, PROCA1, PSMD10, PTGFR, PTGR1, PTPRJ, QTRT1, R3HDM4, RAB38, RAC3, RAD9A, RALGAPA2, RALGPS2, RAP2C, RASGEF1B, RB1, RBM43, RCCD1, RDX, RECQL4, RFLNA, RFNG, RFX4, RGS7BP, RHBDL1, RHEX, RHOF, RHOT2, RHPN1, RNF112, RNF152, RNF207, RNF43, RORB, RP2, RPL36A, RPS21, RPS23, RRM2, RTL9, RUNX2, SCARB1, SCG2, SCN4A, SCN4B, SCRG1, SCYL2, SEC24A, SERHL2, SERPINA5, SETD6, SFI1, SGK2, SGSH, SH3GLB2, SH3KBP1, SHANK2, SIPA1L2, SIRT7, SLC16A14, SLC22A5, SLC25A10, SLC25A28, SLC26A11, SLC26A6, SLC29A2, SLC30A10, SLC37A2, SLC43A3, SLC47A1, SLC75A1, SLCO6A1, SMARCA1, SNX22, SP140L, SPA17, SPARCL1, SRBD1, SREBF1, SRL, ST8SIA3, STAC, STAG2, STMN4, SYCE2, SYN2, SYT17, TACR3, TAFA5, TAS2R5, TAX1BP1, TEDC2, TENT5A, TEPSIN, TERT, TFR2, THOC3, TIMP4, TMBIM1, TMC6, TMEM106A, TMEM253, TMEM74B, TOP3B, TPD52L1, TPM2, TRAF5, TRIM41, TRIM74, TRIP6, TROAP, TSC22D3, TSHZ3, TSLIG3B, TTLL2, TUBB4A, TUBG2, TXLNB, UNC119, USP21, UTP14A, UVSSA, VIM, VWA5B2, WDR90, WRAP73, XKR8, YDJC, YPEL2, YTHDF3, YWHAZ, ZCCHC12, ZDHHC9, ZFP82, ZHX1, ZMYND19, ZNF121, ZNF154, ZNF20, ZNF276, ZNF280C, ZNF300, ZNF331, ZNF354C, ZNF425, ZNF439, ZNF454, ZNF544, ZNF560, ZNF587B, ZNF627, ZNF671, ZNF692, ZNF732, ZNF785, ZNF793, ZNF804A, ZNF805, ZNF90, ZSCAN1
